Paper: PMC2935302
Source: Rummagene, which extracts columns of genes from supplementary tables. Genes are given as human symbols even where the study used another organism, and not in the table's order.

Column: v1.xml-Table_1-Gene_name
Genes (22): GNAS PPP3CB AKAP12 PRKACA GNA11 CAP1 PRKCD GNAQ PALM2AKAP2 GNAI2 CALM1 GNAI1 CAP2 GNB1 PRKAR2A GNG2 CAVIN3 PRKACB PRKAR2B RACK1 GNG12 GNAI3

Column: v1.xml-Table_2-Gene_name
Genes (107): RAB18 DNAJB11 PHB2 RAB7A EEA1 HSPD1 RPLP0 VTI1B GNAQ RAB33B NSF RAB11B STX8 PLIN1 TMED10 YWHAQ CDC42 PPIB ACTN1 SNAPIN ACACA RAB35 SCCPDH PDIA3 EEF1A1 CAVIN1 ARF4 DHRS1 VCP RAB21 TPP1 RAB8B ARF5 FLOT1 RAB23 RAB8A SACM1L TUBB ACSL4 TUBA1C TMED9 STX11 MYO1C RHOG CFL1 GNAS STX4 PLIN3 CAV2 CAV1 HSP90AB1 AP2B1 RAB6A SNAP23 AKT2 PPT1 TMT1A EPB41L2 RPN1 HSPA5 ANXA2 SEC22B ARF6 RAB9A RAB43 RAB14 CANX CAT PRDX1 GAPDH ARL8B RAB5C RAB5B ATP5F1A CYB5R3 RAB5A VAMP3 ARHGAP1 RAB1B VIM PLIN4 AHNAK SPTBN1 ACSL1 RAB1A ARF1 RAB10 RER1 RAB2A RAB13 RPN2 GNAI2 STX7 ACSL3 FLNA VPS26A ABHD5 ATL3 CLTC STX12 PNPLA2 ATP2A2 ACTB YKT6 RAB22A PLEC RHOA

Column: v1.xml-Table_3-Gene_name
Genes (29): GSTM3 GSTM1 SOD1 GSTM2 PRDX1 CAT GPX8 GPX1 PRDX3 MGST1 PRDX4 GSTP1 GSTO1 GSTK1 GSTZ1 GPX4 MAOA MGST3 MAOB GCLC PRDX2 SOD2 PRDX5 PRDX6 HMOX1 NQO1 GSTT1 SOD3 NQO2

Column: v1.xml-Table_4-Gene_name
Genes (13): CALR CTSD GSN NID1 RBP4 LAMB2 LAMC1 ADIPOQ TF SPARC NAMPT CTSB CD14
